Source: Rummagene, which extracts columns of genes from supplementary tables. Genes are given as human symbols even where the study used another organism, and not in the table's order.

Genes (6): ITGAM, PPARA, IGF1, VCAM1, IL6, GAPDH
Column: jir-15-4963.nxml--Gene
Caption: by Sangon Biotechnology Co., Ltd. (Shanghai, China). Eventually, each primer sequence is presented in **Table 1**  Primers Used for qPCR of Genes from MouseIL-1βIL-6TNFαITGAMVCAM1PPARAIGF1GAPDH

Paper: PMC9467448
